Gene lists read by software from the paper's tables and supplementary files (Rummagene). Names were converted to human gene symbols, whatever the organism studied; row order is not kept.

Genes (9): BHMT, DHFR, MTHFD1, MTHFR, MTR, MTRR, SHMT1, SLC19A1, TYMS
Column: v1.xml-Table_3-Gene

Paper: PMC4437886
